Source: Rummagene, which extracts columns of genes from supplementary tables. Genes are given as human symbols even where the study used another organism, and not in the table's order.

Genes (566): ABCB11, ACTA2, ADA2, ADAMTS7, AIFM2, AKAP5, ANG, ANK1, ANLN, ANP32E, APLN, APOBEC3A, APOBEC3B, APOBEC3C, APOBEC3H, APOD, ARHGAP11A, ARHGAP11B, ARHGAP19, ARHGAP4, ARHGEF39, ARL4A, ARL6IP6, ASF1B, ASNS, ASPM, ASRGL1, ATAD2, ATAD5, AUNIP, AURKA, AURKB, B3GLCT, BBC3, BCL2, BCL2L12, BEST4, BIRC5, BLM, BLNK, BMP6, BORA, BRCA1, BRCA2, BRIP1, BRME1, BTG2, BUB1, BUB1B, BUB1B-PAK6, C18orf54, C1QTNF2, C21orf58, C4orf46, C5orf34, C9orf40, CAMK2N2, CARHSP1, CARNS1, CBR3, CCDC15, CCDC150, CCDC163, CCDC18, CCDC60, CCNA2, CCNB1, CCNB2, CCNE2, CCNF, CCNG1, CCNO, CDC20, CDC25A, CDC25B, CDC25C, CDC45, CDC6, CDC7, CDCA2, CDCA3, CDCA4, CDCA5, CDCA7, CDCA7L, CDCA8, CDK1, CDK2, CDKN1A, CDKN2C, CDKN2D, CDKN3, CDR2, CDT1, CEACAM1, CEL, CENPA, CENPE, CENPF, CENPH, CENPI, CENPK, CENPL, CENPM, CENPO, CENPQ, CENPU, CENPW, CEP128, CEP135, CEP152, CEP55, CEP78, CFAP119, CFAP144, CHAC1, CHAC2, CHAF1A, CHAF1B, CHEK1, CHEK2, CHRNA5, CIP2A, CIT, CKAP2L, CKLF, CKLF-CMTM1, CKS1B, CKS2, CLSPN, CMPK2, CNTNAP2, COL17A1, CPAP, CRYBG1, CYSRT1, DBF4, DCK, DCLRE1B, DDB2, DDIAS, DEK, DEPDC1, DEPDC1B, DHFR, DHRS2, DIAPH3, DIO3, DIPK2A, DLGAP5, DMBX1, DNA2, DNAJC9, DNM3, DNMT1, DONSON, DPYSL3, DSCC1, DSN1, DTL, DTYMK, DUT, DYNC2I2, E2F1, E2F2, E2F7, E2F8, EBP, ECT2, EDN2, EGLN3, EME1, EMP2, EPS8, ERCC6L, ERI1, ESCO2, ESPL1, EVA1B, EXO1, EXOSC8, EZH2, FAAP24, FADS1, FAM111B, FAM222A, FANCA, FANCB, FANCC, FANCD2, FANCG, FANCI, FANCM, FAS, FAXDC2, FBXO5, FDXR, FEN1, FFAR2, FGF12, FIGNL1, FIRRM, FMNL3, FOXM1, FRMPD2, FUT3, FZD4, G2E3, GADD45A, GAS2L3, GCNT1, GDF15, GEN1, GGH, GINS1, GINS2, GINS3, GINS4, GJC1, GMNN, GNB4, GPR137C, GPR19, GPRIN1, GPSM2, GPX8, GTSE1, H2AX, H2AZ1, H2BC11, H3C14, H3C15, H4C3, H4C5, HASPIN, HAUS1, HAUS8, HELLS, HES2, HHAT, HIRIP3, HJURP, HMGB2, HMMR, HROB, IGFLR1, IL17RB, INCENP, INSIG1, IQCN, IQGAP3, ITPR3, KANK2, KANK3, KCNK5, KCNS3, KCNU1, KIF11, KIF14, KIF15, KIF18A, KIF18B, KIF20A, KIF20B, KIF23, KIF24, KIF2C, KIF4A, KIF4B, KIFC1, KNL1, KNSTRN, KNTC1, KPNA2, LBR, LGI2, LIN54, LIN9, LMNB1, LOC102724197, LRR1, LRRC8C, LRRCC1, LTF, LYPD6, MAD2L1, MALL, MAP3K20, MAP6D1, MASTL, MBOAT1, MCM10, MCM2, MCM3, MCM4, MCM5, MCM6, MCM7, MCM8, MDC1, MDM2, MELK, MIS18A, MIS18BP1, MKI67, MMS22L, MND1, MNS1, MSH2, MSH6, MST1, MTFR2, MTHFD2, MXD3, MYB, MYBL1, MYBL2, NAV2, NCAPD2, NCAPD3, NCAPG, NCAPG2, NCAPH, NDC1, NDC80, NDE1, NEIL3, NEK2, NEMP1, NEMP2, NEURL1B, NIBAN1, NMU, NPTX2, NRGN, NRM, NSD2, NSG1, NUF2, NUP155, NUP62CL, NUSAP1, NWD1, OAS3, OIP5, OR2B6, ORC1, ORC6, OSBPL10, PAG1, PAQR4, PARP2, PARPBP, PBK, PBX3, PCDH11X, PCLAF, PCNA, PHGDH, PHLDA3, PIF1, PIK3IP1, PIM1, PIMREG, PIWIL2, PKMYT1, PLA2G5, PLK1, PLK3, PLK4, PLOD2, POC1A, POLA1, POLA2, POLD1, POLD3, POLE2, POLQ, PRC1, PRDM1, PRIM1, PRIM2, PRIMA1, PROCR, PRR11, PSAT1, PSIP1, PSMC3IP, PSRC1, PSTPIP2, PTTG1, RACGAP1, RAD18, RAD51, RAD51AP1, RAD54B, RAD54L, RAD9B, RADIL, RBBP8, RBL1, RCAN2, RDM1, RECQL4, REEP4, RELL1, RELT, REXO5, RFC2, RFC3, RFC4, RFC5, RFWD3, RHEBL1, RINL, RMI2, RNASE4, RNASEH2A, RPP25, RPRML, RPS27L, RRM1, RRM2, RRM2B, RTKN2, RUMY1, RUMY2, RUMY3, RUMY4, SACK1D, SAP25, SAP30, SAPCD2, SASS6, SCARA3, SCLT1, SEC31B, SERPINB5, SERTAD4, SESN1, SESN2, SFR1, SGO1, SGO2, SHC2, SHCBP1, SKA1, SKA2, SKA3, SKP2, SLBP, SLC16A10, SLC1A4, SLC1A5, SLC25A19, SLC29A1, SLC7A11, SLC7A5, SLF1, SMC2, SMC4, SMIM10L2A, SPAG5, SPATA18, SPC24, SPC25, SPDL1, SPIN4, SRGAP3, SSX4, SSX4B, STAG1, STAT6, STC1, STIL, STMN1, STOX1, STRIP2, SULF2, SUV39H1, SUV39H2, SYCE2, TACC3, TAGLN, TCF19, TCF4, TCOF1, TEDC2, TERT, TEX30, TICRR, TIFA, TIGAR, TIMELESS, TIPE1, TK1, TLNRD1, TM4SF1, TMEM106C, TMEM107, TMEM179, TMEM253, TMEM88, TMPO, TNFRSF10D, TONSL, TOP2A, TOPBP1, TP53I3, TP53INP1, TPX2, TRAF5, TRAIP, TRIM22, TRIM49, TRIM49B, TRIM49C, TRIP10, TRIP13, TROAP, TSPAN8, TTK, TUBA1A, TUBA1B, TUBA1C, TUBA4A, TUBB, TUBB4B, TUBG1, TYMS, UBASH3B, UBE2C, UBE2S, UBE2T, UGT2B11, UGT2B28, UGT8, UHRF1, USP1, VRK1, VWA2, WDHD1, WDR62, WDR76, WEE1, XG, XRCC2, XRCC3, YWHAH, ZFP2, ZGRF1, ZMAT3, ZMYND10, ZNF257, ZNF367, ZNF492, ZNF519, ZNF530, ZNF695, ZNF718, ZNF724, ZNF726, ZNF85, ZNF93, ZWILCH, ZWINT
Column: 13014_2024_2480_MOESM1_ESM.xlsx-DEG-Figure_5_D

Genes (224): ABCA1, ABTB1, ACBD7, ACOX2, ACP3, ACYP1, ADAM12, ADRA2A, AK5, ANGPTL4, ANKRD6, ANXA2, ANXA8, AREG, ARG2, ARHGDIB, ARL6IP1, AXL, BAX, BMAL2, C10orf95, C17orf67, C3orf80, CALCRL, CARD10, CARMIL2, CATSPERQ, CAV1, CAV2, CCSAP, CDC14A, CDKN2B, CENPP, CEP112, CEP57L1, CES3, CFAP157, CIMAP3, CKAP2, CLMB, CNGA1, CNGB3, CNTRL, COL4A6, COQ2, CORO1A, CTSV, CUZD1, DAPK1, DCST2, DMPK, DNAH14, DNAH7, DPY19L1, DQX1, DUSP19, EDARADD, EDIL3, EFCAB10, ENPP3, EPB41L2, EREG, ETS1, FA2H, FABP6, FAM110B, FAM209B, FANCD2OS, FCGBP, FCHSD1, FLT4, FMO4, FOXD4L5, FRMD5, FZD1, GALC, GALM, GARNL3, GIPR, GK, GLIPR1L2, GPR37, GPRC5A, GRAMD2A, GREP1, GSN, GSTCD, GUCY1B1, H2AC18, H2AC19, H2BC18, H2BC21, HMGB3, HOXB9, HPCAL4, HSD17B14, HSD17B6, HSPA1A, HTR5A, IDUA, IER3, IFITM10, IKBIP, ITGA11, ITPKA, ITPRIP, JAG1, KBTBD2, KIAA0040, KRT7, LAMA1, LAT, LGI3, LHX2, LHX6, LIF, LIMK2, LMO3, LNP1, LOX, MAB21L4, MAF, MAJIN, MAML2, MAP2K6, MAP3K12, MATN3, MCUB, MDFIC, MED30, MT1E, MTBP, MTFP1, MVP, MYO15B, MYOD1, NOD1, NT5C1B-RDH14, OSGIN1, P2RY2, PADI1, PAQR8, PCOLCE2, PDE3B, PDIA2, PDZK1IP1, PEG10, PGCKA1, PHF19, PHTF2, PI4K2B, PIDD1, PITPNM1, PLA2G7, PLAU, PLCL2, PLD1, PNLIPRP3, PNMA2, POTEE, POTEF, POTEI, PRODH, PRRG4, PRSS1, PTN, QRFP, RAD21, RALYL, RASL10B, RDH12, RIBC1, RTTN, S100A6, SCART1, SCNN1G, SIRPA, SLC12A4, SLC16A3, SLC1A3, SLC25A48, SLC30A3, SLC35G1, SLC4A8, SOWAHA, SP5, SPTBN1, SRGAP2, SRGAP2B, SRRM3, ST6GAL1, STARD13, STK17B, SYDE1, SYN2, SYT13, TCAF2, TEC, TEX48, TGM2, THAP10, THSD4, TLL2, TMC7, TMEM145, TMEM45A, TMEM61, TMSB15A, TNFSF15, TNS3, TPRG1, TRIM49D1, TRIM49D2, TTC21A, UACA, WNT5A, YPEL3, ZNF100, ZNF219, ZNF337, ZNF713, ZNF730, ZNF860, ZPLD1
Column: 13014_2024_2480_MOESM1_ESM.xlsx-DEG-Unnamed_5

Genes (213): ABTB2, ACER2, ACTL8, ADAM18, ADORA1, AJUBA, AKAP7, AKR1C2, ALDH1L2, ALOXE3, AMT, ANKS1B, ANXA1, ARAP2, ARHGAP33, ARHGEF3, ARMC2, ARMCX4, ASTN2, BCAM, BEST1, BMX, C2CD4C, CACNG8, CAPG, CBX2, CCDC183, CCDC7, CCL28, CCN3, CCND3, CELF6, CHRM3, CIMAP1B, COCH, COL16A1, COL4A5, COXFA4L3, CRACDL, CSTA, CYP26B1, CYP46A1, DBF4B, DDX39A, DERL3, DNAH1, DNAH6, DNMT3B, DPF1, DRAM1, DYRK1B, EFNB3, ELAPOR1, ELOVL4, ESPN, FAM229A, FCMR, FOXD1, FOXJ1, FSIP1, FUT4, FXYD5, FYB2, GARS1, GAS2, GDPD5, GPR87, H2AC11, HAT1, HAUS5, HAUS7, HPSE, HSPA2, IMPA2, JDP2, KATNAL2, KAZALD1, KCNH2, KCNH8, KHK, KIF26A, KIFC3, KLHL24, LAT2, LDLR, LDLRAD1, LEF1, LIG1, LMNB2, LSMEM1, LTBP2, LUM, MAP1A, MARCHF1, MCMBP, MESP2, MET, METTL21A, MGME1, MID1, MT1F, MT2A, MTHFD1L, MYO19, NASP, NCAPH2, NIPSNAP3B, NOXRED1, NR3C1, NUP35, NUP85, ORAI3, OSBPL6, OXTR, PAK6, PAQR6, PBX4, PBXIP1, PCDH11Y, PCDH9, PCDHB15, PCK2, PEAK1, PGM5, PLA2G4D, PLAUR, PLCH1, PLEKHG1, PLSCR1, PMAIP1, PPAN-P2RY11, PPP4R4, PRADC1, RAB34, RAD51B, RASL11B, RCC1, REEP1, RFPL2, RGS3, RHNO1, RNF182, RNF26, RPA2, RTL5, RUNDC3B, SAMD5, SCAND3, SEMA6D, SFN, SIVA1, SLC16A6, SLC25A34, SLC2A13, SLC6A9, SLFN13, SMARCA1, SPATA33, SPHK1, SPINK8, SPMIP1, SPRED3, STC2, STRC, TAF5, TAS2R14, TBC1D3C, TCHH, TELO2, TEX19, TGFB2, TIGD3, TLCD3B, TMEM116, TMEM154, TMEM40, TMEM97, TMOD1, TNFRSF11A, TNFRSF13C, TNFRSF1B, TOE1, TSPYL2, TTF2, TUBB2B, UBR7, UCP2, UGT1A1, UGT1A10, UGT1A3, UGT1A4, UGT1A5, UGT1A6, UGT1A7, UGT1A8, UGT1A9, UNC13A, UNG, VGF, WRAP53, XRCC1, XRCC4, YJEFN3, YPEL2, ZBTB8B, ZNF296, ZNF385B, ZNF488, ZNF556, ZNF620, ZNF626, ZNF66, ZNF681
Column: 13014_2024_2480_MOESM1_ESM.xlsx-DEG-Unnamed_6

Genes (25): AGMAT, AKR1D1, ATF7-NPFF, BAIAP2L2, CAMK4, CCNE2, CD22, FOS, GOLGA7B, H2BC11, H3C14, H3C15, MYRIP, NCAM2, NRN1, NRN1L, PAPPA2, PCDH1, PMEL, POTEF, SGK1, SLC44A4, STARD8, VIPR2, ZNF233
Column: 13014_2024_2480_MOESM1_ESM.xlsx-DEG-Figure_5_J_L

Genes (25): ACKR3, AR, DRC12, DSEL, GAGE12C, GAGE12D, GAGE12E, GAGE12F, GAGE12G, GAGE12H, GAGE12J, GAGE13, GAGE2A, HOXB13, KLHL31, NDN, NETO1, PLA2G2A, PPFIA2, RGCC, S100A9, SELENBP1, SLC15A2, SYT4, ZBTB16
Column: 13014_2024_2480_MOESM1_ESM.xlsx-DEG-Figure_5_K_L

Genes (32): APH1A, ARRB1, CCND1, CUL1, DLL1, DTX1, DTX2, DTX4, FBXW11, FZD1, FZD5, FZD7, HES1, HEYL, JAG1, KAT2A, LFNG, MAML2, NOTCH1, NOTCH2, NOTCH3, PPARD, PRKCA, PSEN2, PSENEN, RBX1, SAP30, SKP1, ST3GAL6, TCF7L2, WNT2, WNT5A
Column: 13014_2024_2480_MOESM1_ESM.xlsx-GSEA-12C-ion_versus_photon-Table_GSEA_Results_Summary

Genes (113): ALDH18A1, ARFGAP1, ASNS, ATF3, ATF4, ATF6, ATP6V0D1, BAG3, BANF1, CALR, CCL2, CEBPB, CEBPG, CHAC1, CKS1B, CNOT2, CNOT4, CNOT6, CXXC1, DCP1A, DCP2, DCTN1, DDIT4, DDX10, DKC1, DNAJA4, DNAJB9, DNAJC3, EDC4, EDEM1, EEF2, EIF2AK3, EIF2S1, EIF4A1, EIF4A2, EIF4A3, EIF4E, EIF4EBP1, EIF4G1, ERN1, ERO1A, EXOC2, EXOSC1, EXOSC10, EXOSC2, EXOSC4, EXOSC5, EXOSC9, FKBP14, FUS, GEMIN4, GOSR2, H2AX, HERPUD1, HSP90B1, HSPA5, HSPA9, HYOU1, IARS1, IFIT1, IGFBP1, IMP3, KDELR3, KHSRP, KIF5B, LSM1, LSM4, MTHFD2, MTREX, NABP1, NFYA, NFYB, NHP2, NOLC1, NOP14, NOP56, NPM1, PAIP1, PARN, PDIA5, PDIA6, POP4, PREB, PSAT1, RPS14, RRP9, SDAD1, SEC11A, SEC31A, SERP1, SHC1, SKIC3, SLC1A4, SLC30A5, SLC7A5, SPCS1, SPCS3, SRPRA, SRPRB, SSR1, STC2, TARS1, TATDN2, TSPYL2, TUBB2A, VEGFA, WFS1, WIPI1, XBP1, XPOT, YIF1A, YWHAZ, ZBTB17
Column: 13014_2024_2480_MOESM1_ESM.xlsx-GSEA-12C-ion_versus_photon-Table_GSEA_Results_Summary_1

Genes (49): ABCC1, ATOX1, CAT, CDKN2D, EGLN2, ERCC2, FES, FTL, G6PD, GCLC, GCLM, GLRX, GLRX2, GPX3, GPX4, GSR, HHEX, HMOX2, IPCEF1, JUNB, LAMTOR5, LSP1, MBP, MGST1, MPO, MSRA, NDUFA6, NDUFB4, NDUFS2, NQO1, OXSR1, PDLIM1, PFKP, PRDX1, PRDX2, PRDX4, PRDX6, PRNP, PTPA, SBNO2, SCAF4, SELENOS, SOD1, SOD2, SRXN1, STK25, TXN, TXNRD1, TXNRD2
Column: 13014_2024_2480_MOESM1_ESM.xlsx-GSEA-12C-ion_versus_photon-Table_GSEA_Results_Summary_2

Genes (200): ABCB7, ACAA1, ACAA2, ACADM, ACADSB, ACADVL, ACAT1, ACO2, AFG3L2, AIFM1, ALAS1, ALDH6A1, ATP1B1, ATP5F1A, ATP5F1B, ATP5F1C, ATP5F1D, ATP5F1E, ATP5MC1, ATP5MC2, ATP5MC3, ATP5ME, ATP5MF, ATP5MG, ATP5PB, ATP5PD, ATP5PF, ATP5PO, ATP6AP1, ATP6V0B, ATP6V0C, ATP6V0E1, ATP6V1C1, ATP6V1D, ATP6V1E1, ATP6V1F, ATP6V1G1, ATP6V1H, BAX, BCKDHA, BDH2, CASP7, COX10, COX11, COX15, COX17, COX4I1, COX5A, COX5B, COX6A1, COX6B1, COX6C, COX7A2, COX7A2L, COX7B, COX7C, COX8A, COXFA4, CPT1A, CS, CYB5A, CYB5R3, CYC1, CYCS, DECR1, DLAT, DLD, DLST, ECH1, ECHS1, ECI1, ETFA, ETFB, ETFDH, FDX1, FH, FXN, GLUD1, GOT2, GPI, GPX4, GRPEL1, HADHA, HADHB, HCCS, HSD17B10, HSPA9, HTRA2, IDH1, IDH2, IDH3A, IDH3B, IDH3G, IMMT, ISCA1, ISCU, LDHA, LDHB, LRPPRC, MAOB, MDH1, MDH2, MFN2, MGST3, MPC1, MRPL11, MRPL15, MRPL34, MRPL35, MRPS11, MRPS12, MRPS15, MRPS22, MRPS30, MTRF1, MTRR, MTX2, NDUFA1, NDUFA2, NDUFA3, NDUFA5, NDUFA6, NDUFA7, NDUFA8, NDUFA9, NDUFAB1, NDUFB1, NDUFB2, NDUFB3, NDUFB4, NDUFB5, NDUFB6, NDUFB7, NDUFB8, NDUFC1, NDUFC2, NDUFS1, NDUFS2, NDUFS3, NDUFS4, NDUFS6, NDUFS7, NDUFS8, NDUFV1, NDUFV2, NNT, NQO2, OAT, OGDH, OPA1, OXA1L, PDHA1, PDHB, PDHX, PDK4, PDP1, PHB2, PHYH, PMPCA, POLR2F, POR, PRDX3, RETSAT, RHOT1, RHOT2, SDHA, SDHB, SDHC, SDHD, SLC25A11, SLC25A12, SLC25A20, SLC25A3, SLC25A4, SLC25A5, SLC25A6, SUCLA2, SUCLG1, SUPV3L1, SURF1, TCIRG1, TIMM10, TIMM13, TIMM17A, TIMM50, TIMM8B, TIMM9, TOMM22, TOMM70, UQCR10, UQCR11, UQCRB, UQCRC1, UQCRC2, UQCRFS1, UQCRH, UQCRQ, VDAC1, VDAC2, VDAC3
Column: 13014_2024_2480_MOESM1_ESM.xlsx-GSEA-12C-ion_versus_photon-Table_GSEA_Results_Summary_3

Paper: PMC11218163 (part 2 of 2)
